Gene lists read by software from the paper's tables and supplementary files (Rummagene). Names were converted to human gene symbols, whatever the organism studied; row order is not kept.

Genes (24): ABL1, AKT1, AKT2, AKT3, ALK, ALOX12B, APC, AR, ARAF, ARID1A, ARID1B, ARID2, ARID5B, ASXL1, ASXL2, ATM, ATR, ATRX, AURKA, AURKB, AXIN1, AXIN2, AXL, B2M
Column: EMS204853-supplement-1.docx-0-Gene_symbol; EMS204853-supplement-Supplementary_Information.docx-0-Gene_symbol

Genes (24): BAP1, BARD1, BBC3, BCL2, BCL2L1, BCL2L11, BCL6, BCOR, BLM, BMPR1A, BRAF, BRCA1, BRCA2, BRD4, BRIP1, BTK, CARD11, CASP8, CBFB, CBL, CCND1, CCND2, CCND3, CCNE1
Column: EMS204853-supplement-1.docx-0-Gene_symbol_1; EMS204853-supplement-Supplementary_Information.docx-0-Gene_symbol_1

Genes (24): CD274, CD276, CD79B, CDC73, CDH1, CDK12, CDK4, CDK6, CDK8, CDKN1A, CDKN1B, CDKN2A, CDKN2B, CDKN2C, CHEK1, CHEK2, CIC, CREBBP, CRKL, CRLF2, CSF1R, CTCF, CTLA4, CTNNB1
Column: EMS204853-supplement-1.docx-0-Unnamed_2; EMS204853-supplement-Supplementary_Information.docx-0-Unnamed_2

Genes (24): CUL3, DAXX, DCUN1D1, DDR2, DICER1, DIS3, DNMT1, DNMT3A, DNMT3B, DOT1L, E2F3, EED, EGFL7, EGFR, EIF1AX, EP300, EPCAM, EPHA3, EPHA5, EPHB1, ERBB2, ERBB3, ERBB4, ERCC2
Column: EMS204853-supplement-1.docx-0-Unnamed_3; EMS204853-supplement-Supplementary_Information.docx-0-Unnamed_3

Genes (24): ABRAXAS1, AMER1, ERCC3, ERCC4, ERCC5, ERG, ESR1, ETV1, ETV6, EZH2, FANCA, FANCC, FANCL, FANCM, FAT1, FBXW7, FGF19, FGF3, FGF4, FGFR1, FGFR2, FGFR3, FGFR4, TENT5C
Column: EMS204853-supplement-1.docx-0-Unnamed_4; EMS204853-supplement-Supplementary_Information.docx-0-Unnamed_4

Genes (24): FH, FLCN, FLT1, FLT3, FLT4, FOXA1, FOXL2, FOXP1, FRS2, FUBP1, GATA1, GATA2, GATA3, GNA11, GNAQ, GNAS, GREM1, GRIN2A, GSK3B, H1-2, H2BC5, H3-5, H3C2, HGF
Column: EMS204853-supplement-1.docx-0-Unnamed_5; EMS204853-supplement-Supplementary_Information.docx-0-Unnamed_5

Genes (24): HNF1A, HRAS, ICOSLG, IDH1, IDH2, IFNGR1, IGF1, IGF1R, IGF2, IKBKE, IKZF1, IL10, IL7R, INPP4A, INPP4B, INSR, IRAK4, IRF4, IRS1, IRS2, JAK1, JAK2, JAK3, JUN
Column: EMS204853-supplement-1.docx-0-Unnamed_6; EMS204853-supplement-Supplementary_Information.docx-0-Unnamed_6

Genes (24): KDM5A, KDM5C, KDM6A, KDR, KEAP1, KIT, KLF4, KRAS, LATS1, LATS2, LMO1, MAD2L2, MALT1, MAP2K1, MAP2K2, MAP2K4, MAP3K1, MAP3K13, MAPK1, MAX, MCL1, MDC1, MDM2, MDM4
Column: EMS204853-supplement-1.docx-0-Unnamed_7; EMS204853-supplement-Supplementary_Information.docx-0-Unnamed_7

Genes (23): KMT2A, KMT2C, MED12, MEF2B, MEN1, MET, MITF, MLH1, MPL, MRE11, MSH2, MSH6, MTOR, MUTYH, MYC, MYCL, MYCN, MYD88, MYOD1, NBN, NCOR1, NF1, NF2
Column: EMS204853-supplement-1.docx-0-Unnamed_8; EMS204853-supplement-Supplementary_Information.docx-0-Unnamed_8

Genes (24): NFE2L2, NKX2-1, NKX3-1, NOTCH1, NOTCH2, NOTCH3, NOTCH4, NPM1, NRAS, NSD1, NTRK1, NTRK2, NTRK3, PAK1, PAK5, PALB2, PARP1, PAX5, PBRM1, PDCD1, PDGFRA, PDGFRB, PDPK1, PRKN
Column: EMS204853-supplement-1.docx-0-Unnamed_9; EMS204853-supplement-Supplementary_Information.docx-0-Unnamed_9

Genes (24): PHOX2B, PIK3C2G, PIK3C3, PIK3CA, PIK3CB, PIK3CD, PIK3CG, PIK3R1, PIK3R2, PIK3R3, PIM1, PLK2, PMAIP1, PMS1, PMS2, PNRC1, POLD1, POLE, PPP2R1A, PPP2R2A, PRDM1, PRKAR1A, PTCH1, PTEN
Column: EMS204853-supplement-1.docx-0-Unnamed_10; EMS204853-supplement-Supplementary_Information.docx-0-Unnamed_10

Genes (24): COP1, PTPN11, PTPRD, PTPRS, PTPRT, RAC1, RAD50, RAD51, RAD51B, RAD51C, RAD51D, RAD52, RAD54L, RAF1, RARA, RASA1, RB1, RBM10, RECQL4, REL, RET, RHEB, RHOA, RICTOR
Column: EMS204853-supplement-1.docx-0-Unnamed_11; EMS204853-supplement-Supplementary_Information.docx-0-Unnamed_11

Genes (24): RIT1, RNF43, ROS1, RPS6KA4, RPS6KB2, RPTOR, RUNX1, RYBP, SDHA, SDHAF2, SDHB, SDHC, SDHD, SETD2, SF3B1, SH2D1A, SHQ1, SMAD2, SMAD3, SMAD4, SMARCA4, SMARCB1, SMARCD1, SMO
Column: EMS204853-supplement-1.docx-0-Unnamed_12; EMS204853-supplement-Supplementary_Information.docx-0-Unnamed_12

Genes (24): SOCS1, SOX17, SOX2, SOX9, SPEN, SPOP, SRC, STAG2, STK11, STK40, SUFU, SUZ12, SYK, TBX3, TERT, TET1, TET2, TGFBR1, TGFBR2, TMEM127, TMPRSS2, TNFAIP3, TNFRSF14, TOP1
Column: EMS204853-supplement-1.docx-0-Unnamed_13; EMS204853-supplement-Supplementary_Information.docx-0-Unnamed_13

Genes (16): TMEM127, TNFRSF14, TP53, TP63, TRAF7, TSC1, TSC2, TSHR, U2AF1, VHL, VTCN1, WT1, XIAP, XPO1, YAP1, YES1
Column: EMS204853-supplement-1.docx-0-Unnamed_14; EMS204853-supplement-Supplementary_Information.docx-0-Unnamed_14

Paper: PMC7617790
